Paper: PMC4654163
Gene lists read by software from the paper's tables and supplementary files (Rummagene). Names were converted to human gene symbols, whatever the organism studied; row order is not kept.

Column: lupus-2015-000112.nxml--Unnamed_3
Caption: altered expression in LN that were unique to each response group are listed in **table 2**  Differentially expressed transcripts at flare in each lupus nephritis (LN) response group compared with normal controlsGeneCFBIL18R1KIR2DL5ANFKBIATAL1IL1RL1FKBP5
Genes (19): BST1, BTK, CD274, CD81, CSF2RB, CX3CR1, FADD, FCGR2C, ICOSLG, IGF2R, IL1RN, IL6R, IL6ST, ITGA6, LCP2, LILRA3, NOS2, RELB, TAGAP

Column: lupus-2015-000112.nxml--Unnamed_6
Genes (7): CFB, FKBP5, IL18R1, IL33R, KIR2DL5A, NFKBIA, TAL1
